Paper: PMC9920608
Source: Rummagene, which extracts columns of genes from supplementary tables. Genes are given as human symbols even where the study used another organism, and not in the table's order.

Column: nutrients-15-00612.nxml--No
Caption: accepting them—regarding the usefulness and feasibility of morphofunctional tools and tests for assessing malnutrition (**Table 3**)  Results from Delphi methodS1S2S3S4S5S6S7S8S9S10S11S12S13S14S15S16S17S18S19S20S21S22S23S24S25S26S27S28S29S30S31S32S33S34S35S36S37
Genes (19): RPS15, RPS28, RPS13, PSMD1, RPS26, FAU, RPS5, RPS25, HTR1E, RPS18, RPS23, RPS16, RPS17, RPS19, RPS29, RPS20, RPS21, RPS27, RPS24
